Gene lists read by software from the paper's tables and supplementary files (Rummagene). Names were converted to human gene symbols, whatever the organism studied; row order is not kept.

Genes (1595): A1BG, AAK1, AASDHPPT, ABCA1, ABCA12, ABCA6, ABCC1, ABCC5, ABCF1, ABCF3, ABHD12, ABHD17C, ABHD5, ABL2, ABRACL, ACAP2, ACBD5, ACER2, ACOT2, ACOT9, ACP6, ACSL4, ACTB, ACTR5, ACVR1, ADAM10, ADAM17, ADAMTSL1, ADCY2, ADD3, ADIPOR2, ADM2, ADRB1, ADSS2, AEN, AFF1, AFF2, AFF3, AFF4, AFTPH, AGAP9, AGO1, AGO3, AGPAT5, AK3, AKIRIN1, AKR7L, AKT2, ALDOA, ALG1, ALG14, ALG2, ALG9, ALKBH5, ALOX5AP, AMMECR1L, AMOTL1, ANG, ANGPT2, ANGPT4, ANKFY1, ANKIB1, ANKRD12, ANKRD13C, ANKRD28, ANKRD36, ANKRD40, ANKRD42, ANKRD52, ANKRD9, AOC3, AP1G1, AP1S1, AP3B2, AP5B1, APC, APC2, APH1A, APOA1, APOBEC3A, APOM, APPBP2, AQP6, AQR, ARAP2, ARC, ARF6, ARFGEF1, ARHGAP1, ARHGAP11A, ARHGAP12, ARHGDIA, ARHGEF26, ARHGEF5, ARID1A, ARIH1, ARIH2, ARL10, ARL2, ARL5B, ARL6IP5, ARL8A, ARMC8, ARPP19, ARRDC3, ARSA, ARSK, AS3MT, ASCL1, ASCL2, ASH1L, ASTN2, ATF7IP, ATG13, ATG14, ATG16L1, ATG2A, ATL3, ATP1B3, ATP5MC3, ATP5PB, ATP6V1B2, ATXN1, ATXN1L, ATXN3, ATXN7, ATXN7L3, ATXN7L3B, AVL9, AZIN1, B3GALNT2, B3GAT2, B4GALT1, B4GALT7, BAMBI, BAX, BCL11B, BCL2, BCL2L11, BCL3, BCL7A, BCL7B, BCOR, BEND3, BEND4, BIRC5, BLCAP, BMERB1, BMP3, BMP8A, BMPR1A, BMPR2, BMS1, BOC, BRI3BP, BROX, BRWD1, BRWD3, BSCL2, BTBD7, BTBD9, BTD, BTF3L4, BTG1, BTN3A2, BTRC, C1orf21, C1orf226, C1orf52, C2orf42, C3, C3orf62, C3orf70, C5orf24, C8A, CA5B, CAB39, CACNA1A, CACNG7, CAD, CALCOCO2, CALM1, CALM3, CALR, CAMK1D, CAMSAP1, CAMSAP2, CAPRIN2, CAPZA1, CAPZB, CASS4, CASZ1, CAV1, CBFB, CBL, CBS, CBX7, CC2D1A, CCDC142, CCDC170, CCDC43, CCDC80, CCL11, CCNA2, CCND1, CCND2, CCNG1, CCNI, CCNL1, CCNT2, CCR6, CCS, CCSER2, CCT6A, CD164, CD209, CD28, CD3E, CD40, CDADC1, CDC14B, CDC25B, CDC37, CDC50A, CDC5L, CDC73, CDCA4, CDCA8, CDH2, CDK12, CDK19, CDK2, CDK4, CDK6, CECR2, CELF1, CELF2, CELF5, CENPF, CENPL, CENPM, CEP170, CEP350, CEP55, CEP89, CFAP97D1, CFL2, CFTR, CHAC1, CHCHD3, CHD4, CHDH, CHERP, CHMP3, CHRFAM7A, CHRM3, CHST1, CHST6, CILK1, CINP, CISD2, CLCN6, CLIC4, CLINT1, CLIP1, CLMP, CLOCK, CLPB, CLPSL1, CLSTN2, CNBP, CNDP1, CNNM4, CNOT6, CNOT7, COL13A1, COL19A1, COL1A1, COL9A2, COLEC12, COPA, COPS7B, COQ10B, COX18, COX6B1, COXFA4, CPEB4, CRCP, CREB1, CREBL2, CREBRF, CREBZF, CRISPLD2, CRPPA, CRTC2, CS, CSF1, CSNK1D, CSNK1G1, CSNK2A1, CST3, CSTF1, CTDNEP1, CTNNBIP1, CTNND1, CTSB, CUBN, CUL5, CYB5D1, CYCS, CYP1B1, CYP20A1, CYP4F3, DAD1, DBN1, DBNDD2, DBT, DCAF16, DCAF7, DCBLD2, DCP2, DCUN1D3, DDAH1, DDI2, DDX17, DDX19B, DDX3X, DDX3Y, DDX6, DENND2C, DENND6A, DENR, DFFB, DGKD, DGKE, DGKH, DHX40, DICER1, DIP2A, DLG5, DMKN, DMXL2, DNAJB13, DNAJC10, DNAJC8, DNAL1, DNMBP, DNPEP, DPY19L4, DPYSL2, DROSHA, DSEL, DSN1, DTHD1, DUSP18, DUSP19, DUSP2, DUSP6, DUT, DYNC1LI2, DYNLL2, DYRK1A, E2F1, E2F3, E2F6, E2F8, EBNA1BP2, ECE1, EDA2R, EEF1E1, EEF2K, EEIG1, EFHD2, EFNA3, EFR3A, EGLN3, EHD2, EIF4A2, EIF4EBP2, EIF5A2, ELF2, ELK1, ELL2, ELMOD2, ELOVL5, ELOVL6, ELP2, EMC1, EMC3, EMID1, EN2, ENPP1, ENPP5, ENTPD1, ENTPD4, EOGT, EPB41, EPN2, EPS15, ERBB4, ERC1, ERCC1, EREG, ERG, ESF1, ESR1, ESYT2, ETS1, ETV3, EVI5, EVI5L, EZH1, F2, F2RL1, FAAH, FADS6, FAHD1, FAM117B, FAM120AOS, FAM131B, FAM168A, FAM217B, FAM89A, FAM9B, FANCC, FAS, FBXL17, FBXO10, FBXO27, FBXO28, FBXO48, FBXO8, FCRL2, FEM1A, FFAR1, FGB, FHDC1, FHL2, FIG4, FKBP15, FLG2, FLI1, FLYWCH2, FMN1, FN3K, FNDC3A, FOXJ3, FOXK2, FOXO1, FOXO3, FOXP1, FOXQ1, FRMD6, FRS2, FSCN1, FUBP1, FUNDC2, FUS, FUT1, FUT8, FXR1, FZD4, FZD5, FZD6, G3BP2, G6PC1, G6PC3, GAB1, GABRB1, GABRB2, GALNT2, GALNT6, GAN, GARIN1A, GATAD2A, GATAD2B, GBA2, GDE1, GDF7, GDI1, GET3, GFPT1, GID4, GIGYF1, GINM1, GIT2, GJC1, GK5, GLG1, GLYR1, GM2A, GMEB1, GMEB2, GMFB, GMPR, GNAL, GNB1, GNB2, GNG12, GNS, GOLIM4, GP2, GPATCH3, GPC3, GPHA2, GPR107, GPR137B, GPR137C, GPR155, GPR161, GPR61, GPR75, GPRC5A, GPRIN3, GPSM2, GRB10, GRHL1, GRHL2, GRIN2A, GRK1, GRK6, GRK7, GRM1, GRSF1, GRWD1, GSKIP, GSTO2, GTF2F1, GTF3C4, GTF3C6, H1-0, H2AC12, H2AX, H2BC5, HACE1, HAUS3, HBP1, HCFC1, HCFC2, HDAC4, HDAC5, HDLBP, HEATR5A, HEBP2, HECTD3, HECW2, HEYL, HIC1, HIC2, HIF3A, HIPK1, HIPK3, HLA-A, HLA-DRB1, HLA-E, HLA-G, HLTF, HM13, HMGB1, HMGXB3, HMOX1, HMX1, HMX3, HNF4A, HNRNPF, HNRNPR, HNRNPU, HNRNPUL1, HOMER1, HOXA5, HOXA7, HOXA9, HPCAL1, HPRT1, HRK, HS3ST1, HSBP1, HSD17B12, HSPA4L, HSPA5, HYOU1, IBA57, ICOSLG, ID4, IDS, IER3, IFTAP, IGF1R, IGF2, IGFBP5, IHH, IKBKB, IKZF1, IL21R, IL23R, IL2RA, ILRUN, IMP4, IMPDH1, INKA2, INO80, INTS3, IRAK1BP1, IRGQ, IRS1, ISY1-RAB43, ITGA2, ITGA5, ITGB8, ITPA, ITPRIPL2, IVNS1ABP, IWS1, IYD, JARID2, JAZF1, JPH1, JPH2, KANSL1, KAT7, KATNAL1, KBTBD8, KCMF1, KCNA5, KCNA7, KCNB1, KCNJ2, KCTD7, KDELR1, KDM2A, KDM5A, KDM5B, KDM6B, KHDC4, KHSRP, KIAA1143, KIAA1549, KIAA1671, KIAA1755, KIF13A, KIF21A, KIF2C, KIF3A, KIF5B, KIT, KLF10, KLF13, KLF4, KLF5, KLF7, KLHDC8A, KLHL11, KLHL15, KLHL20, KLHL3, KLHL42, KLHL7, KLK10, KNSTRN, KPNA1, KPNA4, KPNA6, KRABD2, KREMEN1, KRI1, KSR2, L2HGDH, LAMC3, LAMTOR3, LAMTOR4, LCE1A, LCLAT1, LCOR, LDLR, LETM1, LIF, LILRA2, LIMD1, LIMD2, LIMS1, LIN52, LIN9, LINGO1, LIX1L, LMLN, LMNB2, LNPEP, LONP2, LONRF1, LPIN3, LPP, LRAT, LRCH3, LRRC3C, LRRC40, LRRC59, LUC7L, LUZP1, LYN, LYRM4, LYSET, LZIC, MACF1, MACIR, MAFF, MAG, MAGEF1, MAGT1, MAP2K3, MAP2K6, MAP3K1, MAP3K11, MAP3K2, MAP3K3, MAP3K5, MAP4K2, MAPK1, MAPK14, MAPK6, MAPKAPK5, MARCHF6, MASTL, MAVS, MB21D2, MBNL1, MBNL2, MBNL3, MCAM, MCC, MCF2L2, MCL1, MCM8, MDM2, MDM4, MEAF6, MECP2, MED12L, MED16, MED18, MED28, MED29, MED7, MEF2A, MEF2D, MEST, MET, METTL15, METTL2B, MEX3A, MEX3D, MFAP2, MFSD6, MGAT1, MGAT5, MID1, MID1IP1, MIDN, MIER1, MIMS2, MIPOL1, MKLN1, MLEC, MLLT1, MLLT10, MLXIP, MMGT1, MMP16, MMP17, MOB1B, MOB3B, MORF4L1, MPDU1, MPLKIP, MPRIP, MPZL1, MREG, MRGPRF, MRI1, MRPL12, MRPL17, MRPS23, MRPS25, MRPS27, MRRF, MRTFB, MSH6, MSI2, MSL2, MSMO1, MSRB1, MTAP, MTDH, MTF2, MTHFD1, MTHFR, MTMR12, MTMR6, MTMR7, MTMR9, MTO1, MTOR, MTRF1L, MTSS2, MTUS1, MTX3, MUCL3, MVK, MX2, MXD1, MXRA7, MYC, MYCBP, MYCBP2, MYCN, MYH11, MYLK3, MYO1C, MYO5A, MYO6, MYOCD, MYRF, N4BP1, NAA50, NACC1, NACC2, NAGK, NAPB, NARS1, NAV2, NCAPD2, NCEH1, NDRG1, NDRG3, NEDD9, NEGR1, NF1, NF2, NFAT5, NFE2L1, NFIA, NFIB, NFIC, NFX1, NIBAN1, NIP7, NIPAL1, NIPAL3, NKAP, NKAPD1, NKD1, NKD2, NKPD1, NLRP9, NNT, NOD2, NOL10, NOL11, NOL9, NOM1, NOVA2, NPEPL1, NPEPPS, NPLOC4, NPTN, NPTX1, NPY4R, NR2F2, NRAS, NRBF2, NRBP1, NRP1, NSUN4, NT5C3A, NUAK2, NUDT16, NUDT3, NUFIP2, NUP205, NUP50, NUP54, NUS1, OAS2, OBI1, OCLN, OCRL, ODAPH, ODF2L, OLA1, OLFML2A, OMD, ONECUT2, OPA3, OPTN, OR2C3, OR7D2, ORAI2, ORC1, ORC4, ORC6, OSBPL10, OTUD1, OTUD4, OTUD7B, P4HA1, PABPN1, PACSIN1, PAFAH1B2, PAK4, PAN3, PARVB, PATL1, PAX2, PCARE, PCDH10, PCMT1, PCNP, PDCD10, PDCD4, PDE4A, PDE7A, PDE7B, PDGFD, PDK3, PDK4, PDP2, PDPK1, PEG10, PEX11B, PFKFB3, PFN1, PFN2, PGAP4, PGBD4, PGBD5, PGCKA1, PGK1, PGM2L1, PHACTR2, PHAF1, PHB2, PHC2, PHF12, PHF13, PHLDA1, PHLDA2, PHLDA3, PIGG, PIGO, PIGX, PIK3CA, PIK3R2, PIK3R3, PIP4K2A, PIP4K2C, PITPNM3, PKM, PKNOX1, PLA2G12A, PLA2G2F, PLAGL2, PLCE1, PLCG1, PLEKHM3, PLEKHS1, PLXDC2, PLXNA1, PLXNA3, PLXNB1, PLXNC1, PLXND1, PMEPA1, PNMA2, PNPT1, PNRC1, PNRC2, PODXL, POFUT2, POFUT3, POFUT4, POGLUT3, POLA2, POLD4, POLG, POLQ, POLR2D, POTED, POU2F1, POU2F3, PPARA, PPARGC1B, PPIC, PPIE, PPIF, PPIL4, PPIP5K2, PPM1D, PPP1CB, PPP1R11, PPP1R12A, PPP1R15B, PPP1R18, PPP1R9B, PPP2CB, PPP2R2A, PPP2R5E, PPP3CA, PPP6R1, PPTC7, PRICKLE2, PRIM1, PRKAA1, PRKACB, PRKRA, PRMT3, PRND, PRORP, PRPF38A, PRR12, PRR14L, PRR23A, PRRC2B, PRRG4, PRSS16, PRUNE2, PRXL2A, PSAP, PSAT1, PSMB5, PSMD11, PSMD9, PTCD3, PTEN, PTGFRN, PTGR2, PTK6, PTPN2, PTPN4, PTPRG, PURG, PXMP4, PXN, PYCARD, QKI, QPRT, QSOX1, RAB10, RAB11FIP1, RAB13, RAB14, RAB15, RAB18, RAB1A, RAB1B, RAB21, RAB22A, RAB2B, RAB32, RAB34, RAB3D, RAB43, RAB5B, RAB5C, RAB6C, RAB8B, RACGAP1, RAD18, RAD21, RAD50, RAD51, RAD51B, RADIL, RAF1, RALY, RAP1A, RAP1B, RAP2C, RAPGEF1, RAPGEF2, RAPGEF4, RARA, RASA1, RASGRP3, RASL11A, RASSF2, RAVER2, RBBP8, RBM20, RBM22, RBM23, RBM24, RBM27, RBM28, RBM43, RBM47, RBMXL1, RCC2, RDX, RECK, REEP3, REG3A, REL, RELCH, RFC2, RFX7, RGL1, RGP1, RGS2, RGS9BP, RHBDL2, RHEBL1, RHOB, RLIM, RNASEH2B, RNF103-CHMP3, RNF11, RNF111, RNF115, RNF125, RNF157, RNF167, RNF170, RNF19B, RNF216, RNF44, ROBO1, ROCK1, ROMO1, RORA, RPA1, RPL13A, RPL28, RPL37A, RPL41, RPS14, RPS15A, RPS19, RPS6KA3, RPS6KA5, RPS6KB1, RPS9, RRAGC, RRAGD, RREB1, RRP36, RSF1, RTKN, RUNDC1, RUNX3, RUSF1, S1PR1, S1PR2, SACK1D, SACK1F, SACK1G, SALL2, SAMD4B, SAMD5, SAMD8, SAP18, SAR1A, SARM1, SASH1, SATB1, SBF2, SBNO1, SC5D, SCAMP4, SCML2, SDC4, SDE2, SDR16C5, SEC14L4, SEC23B, SEC61A1, SEC62, SEC63, SECISBP2L, SEH1L, SEMA4C, SENP1, SEPHS1, SERINC3, SERINC5, SERPINE1, SERPING1, SESN2, SESN3, SESTD1, SET, SETD7, SF3A1, SF3B3, SFN, SGK1, SH3BGRL3, SH3D19, SH3GL2, SH3GLB1, SH3KBP1, SH3PXD2A, SHCBP1, SHISA6, SHISA9, SHOX2, SHROOM3, SIGLEC6, SIK1, SIK2, SIKE1, SIN3B, SIPA1, SIVA1, SIX3, SKIL, SLAIN2, SLC12A7, SLC16A10, SLC16A4, SLC16A5, SLC1A5, SLC24A4, SLC25A12, SLC25A16, SLC25A17, SLC25A25, SLC25A33, SLC25A37, SLC26A2, SLC27A1, SLC2A1, SLC2A4, SLC2A8, SLC30A7, SLC33A1, SLC35E1, SLC35E2B, SLC35E3, SLC37A1, SLC38A7, SLC38A9, SLC48A1, SLC4A1, SLC52A2, SLC6A8, SLC7A1, SLC9A1, SLC9A6, SLC9A7, SLFN12L, SLIT2, SLIT3, SMAD2, SMAD3, SMAD4, SMAD5, SMAD7, SMAGP, SMARCA2, SMARCA5, SMCR8, SMG1, SMIM7, SMOC1, SMOX, SMTNL2, SMU1, SMYD1, SMYD4, SNAP25, SNRPD3, SNTB1, SNTB2, SNX13, SNX17, SNX22, SNX24, SOCS1, SOCS3, SOCS7, SOD2, SORCS2, SORD, SOWAHA, SOX11, SOX17, SOX4, SOX6, SOX9, SP1, SP4, SPATA13, SPATA2, SPECC1, SPIB, SPON2, SPPL2A, SPRY2, SPTSSA, SRCAP, SRD5A1, SRGAP1, SRPX2, SRSF1, SRSF2, SSH3, SSTR2, ST3GAL1, ST6GALNAC4, STARD13, STAT2, STK17A, STK17B, STK32A, STK38, STK4, STMN1, STMN3, STOX2, STRIP2, STX12, SUCLA2, SUGT1, SULT1B1, SUPT16H, SUSD5, SUZ12, SWAP70, SYAP1, SYNCRIP, SYNGR2, SYNJ2BP, SYNPO2L, SYNRG, TAF13, TAF4, TAF8, TAOK1, TAS2R5, TASL, TBC1D22B, TBC1D24, TBXA2R, TCF23, TDRD1, TECPR1, TEDDM1, TENT2, TENT5C, TEP1, TERF2, TET3, TFDP2, TFPI, TGFB2, TGFBI, TGFBR2, TGFBR3, TGIF1, TGOLN2, THAP2, THAP6, THBS1, THOC5, THRB, THSD4, THY1, TIA1, TIAL1, TIGD6, TIMM50, TIMM8A, TIPE1, TIRAP, TLCD2, TLCD4, TMBIM6, TMCO1, TMED7, TMEM106B, TMEM120B, TMEM164, TMEM170A, TMEM170B, TMEM239, TMEM245, TMEM40, TMEM59, TMEM64, TMEM65, TMEM74B, TMOD3, TMSB4X, TNFAIP3, TNFRSF12A, TNFRSF13C, TNFRSF1B, TNFSF13, TNIP1, TNKS, TNPO2, TNRC6A, TNRC6B, TNS1, TOB2, TOR1AIP1, TP53, TP53INP1, TPD52L2, TPM3, TPRG1L, TPST2, TRAF1, TRAF7, TRAK2, TRIB1, TRIM24, TRIM33, TRIM58, TRIM59, TRIM71, TRIP11, TRIP13, TRMT2B, TRPC3, TRPV1, TSHZ2, TSKU, TSPAN6, TTC39A, TTLL11, TTLL12, TTPAL, TUBD1, TVP23B, TXK, TXLNG, TXNIP, UBE2A, UBE2D3, UBE2D4, UBE2G1, UBE2G2, UBL3, UBL4A, UBN2, UBR3, UGDH, UNC119B, UNC13A, UNKL, UROS, USP13, USP22, USP37, USP5, USP8, USP9X, VAMP3, VASN, VAV3, VGLL2, VGLL3, VGLL4, VIM, VPS37A, VPS37B, VPS4A, VPS4B, VPS53, VSTM4, VWA1, VWC2, WAC, WBP2, WBP4, WDFY3, WDR1, WDR13, WDR17, WDR20, WDR26, WDR31, WDR45B, WDTC1, WIPF2, WIZ, WNK1, WNK2, WNK3, WNT10A, WNT2B, WNT3, WNT7B, WNT8B, WRN, WT1, WWC2, XIAP, XKR4, XPC, XPO5, XPO6, XTBD1, YES1, YIPF4, YIPF6, YME1L1, YPEL1, YPEL2, YWHAB, YWHAG, YWHAZ, YY1, ZBTB16, ZBTB18, ZBTB20, ZBTB34, ZBTB4, ZBTB45, ZBTB47, ZBTB7B, ZBTB8A, ZC3H15, ZC3H6, ZC3HAV1L, ZDBF2, ZDHHC18, ZDHHC7, ZDHHC9, ZEB1, ZFAND5, ZFHX4, ZFP14, ZFP36L1, ZFPM1, ZFYVE26, ZFYVE27, ZFYVE9, ZIC5, ZMAT3, ZMAT5, ZMYM1, ZMYND11, ZNF117, ZNF148, ZNF154, ZNF17, ZNF207, ZNF217, ZNF226, ZNF264, ZNF277, ZNF281, ZNF286A, ZNF317, ZNF320, ZNF34, ZNF347, ZNF367, ZNF417, ZNF431, ZNF444, ZNF451, ZNF460, ZNF485, ZNF496, ZNF529, ZNF573, ZNF584, ZNF585A, ZNF611, ZNF641, ZNF644, ZNF652, ZNF655, ZNF670, ZNF678, ZNF689, ZNF695, ZNF713, ZNF730, ZNF74, ZNF75A, ZNF772, ZNF785, ZNF786, ZNF790, ZNF800, ZNF841, ZNF90, ZNF92, ZRANB1, ZSCAN25, ZYG11A, ZYG11B
Column: BSR-2020-1154_supp1.xlsx-Sheet1-Table_S1_Target_genes_of_DEMs
Caption: Supplementary Table S1  Click here for additional data file

Paper: PMC7432999
